Paper: PMC5061293
Source: Rummagene, which extracts columns of genes from supplementary tables. Genes are given as human symbols even where the study used another organism, and not in the table's order.

Column: v1.xml-TABLE_2-Colon_Markers
Genes (8): HPGD, PTGER2, PTGER4, PTGES3, PTGS1, PTGS2, TEAD1, TIMP1

Column: v1.xml-TABLE_4-Markers
Genes (6): HPGD, PTGER2, PTGER4, PTGES3, PTGS1, PTGS2
